Paper: PMC12042696
Source: Rummagene, which extracts columns of genes from supplementary tables. Genes are given as human symbols even where the study used another organism, and not in the table's order.

Column: JEX2-4-e70043-s003.xlsx-EVasLigand-ligand_name_EV
Genes (42): ANXA1 BTN2A1 C1QA CCL21 CDH13 CLDN4 CLU CTTN CXCL12 EFEMP1 ENG EPCAM EPHA2 F2 F3 FBLN2 FLNA GPC6 HLA-DRB1 INHBE ITGA2 ITGA3 ITGA6 ITGB5 JAM3 LIPC LTBP1 NFASC NPNT NPTN PDGFB PDGFRB PLA2G2A PROCR PTGFRN PTPRS TGOLN2 TIMP3 TSPAN33 VCAN VTN WNT6

Column: JEX2-4-e70043-s003.xlsx-EVasLigand-receptor_name
Genes (119): ACKR3 ACKR4 ACVR2A ACVR2B ADAM17 ADAM2 ADAM9 AGTR2 ART1 BTN3A1 CASR CCR7 CD151 CD19 CD36 CD37 CD4 CD44 CD53 CD63 CD81 CD82 CD9 CD93 CDH5 CLDN1 CLDN11 CLDN7 COL1A1 COL1A2 CR1 CR2 CSPG4 CXCR3 CXCR4 DDR1 DPP4 DRD2 DRD3 DYSF EFNB1 EGFR ENG EPOR ERBB3 F11R F2R F2RL1 F2RL2 F2RL3 FAM187B FGFR1 FGFR3 FGFRL1 FN1 FPR1 FPR2 FPR3 GP1BA GRM4 GRM5 GRM7 GRM8 IL1RAP IL1RAPL1 IL1RAPL2 ITGA2B ITGA4 ITGA5 ITGA8 ITGAM ITGAV ITGB1 ITGB3 ITGB5 ITGB6 JAM3 KDR LDLR LRFN1 LRFN4 LRFN5 LRP1 LRP5 LRP6 LRRC4B MTNR1A MTNR1B NCAM1 NCAM2 NRCAM NTRK3 OPRM1 PDGFRA PDGFRB PLAUR PVR SDC1 SELP SELPLG SGCG SIGLEC10 SIGLEC9 SLITRK2 SLITRK3 SLITRK4 SLITRK6 THBD TLR2 TLR3 TLR6 TMEM59L TNC TNFRSF11B TNR TREM2 ULBP3 VCAM1 VCAN

Column: JEX2-4-e70043-s002.xlsx-overview_of_correlation_test-EV_protein
Genes (284): AADAC ABCA8 ACSL4 ADH1A ADH1B ADH1C ADI1 AHNAK AKR1B10 AKR1C3 ALAD ALDH1A3 ALDH1L1 ANGPTL6 ANGPTL8 ANXA1 ANXA13 ANXA4 ANXA5 APCS APOH APOL3 AQP9 ARSD ASPH ATP1A1 ATP8B1 AZU1 BABAM1 BDH2 BHMT BTN2A1 C1QA C1QB C1QC C1S C3 CA2 CA4 CACNG6 CAMP CAPN5 CAPN7 CAT CC2D2B CCL21 CCN5 CD151 CD38 CDC42BPB CDC50B CDH13 CES1 CES2 CFB CHMP5 CHST13 CHST14 CKB CLDN4 CLDN5 CLU CPD CPPED1 CTSG CTSH CTSS CTTN CXCL12 CYBRD1 CYP20A1 CYP2E1 DBH DBI DDT DHRS1 DIP2C ECHDC1 EFEMP1 EIF5 EMILIN1 ENG ENTPD5 EPCAM EPHA2 ERAP1 ERP29 ERP44 EXOC3L4 F2 F2R F3 FAM151A FAM234A FBLN2 FBLN5 FHL2 FKBP2 FLNA FLOT1 FLOT2 FOLH1 FRMPD1 FTH1 FTL FXYD1 GADL1 GGT5 GJA1 GJB1 GLUL GNAO1 GPC6 GPD1 GPM6A GPX4 GSTA2 GSTO1 GUCY1A2 H6PD HAAO HAGH HEBP1 HLA-DPB1 HLA-DRB1 HSD11B1 HSD17B13 HTRA1 IFITM3 IGLL5 INHBE ITGA2 ITGA3 ITGA6 ITGB3 ITGB5 ITIH3 ITPR2 ITPR3 JAM3 KCTD12 KHK LGALS4 LIPC LOXL1 LPCAT3 LTBP1 MAGT1 MESD MEST MFAP4 MITD1 MMP23B MMP9 MOGS MOXD1 MS4A1 MSMO1 MTTP MVP MYO1G MYOF NAALAD2 NAALADL2 NAPA NAT8 NDRG2 NFAM1 NFASC NOS3 NPC2 NPNT NPTN ORM1 ORM2 P2RX7 P4HB PCYT1A PDGFB PDGFRB PDIA4 PDIA5 PECR PHGDH PLA2G2A PLS1 PMM2 PON1 PON3 POSTN PROCR PROM1 PSAT1 PSMB6 PSMD8 PTGFRN PTGR1 PTPRCAP PTPRS PYGL RAB27A RBP1 RBP5 RCN1 RIPOR1 RPL22 RPL31 RPS10 RRAS RTP3 S100A4 SCRN1 SDCBP SDCBP2 SEC14L2 SERPINA1 SERPINA3 SERPINE1 SERPING1 SGCD SGO2 SLC12A7 SLC22A3 SLC22A7 SLC35D1 SLC37A4 SLC38A3 SLC40A1 SLC43A3 SLC44A1 SLC7A2 SLCO1B1 SLCO2A1 SLPI SOD1 SORBS2 SPN SPP2 SRPX STEAP1 STEAP3 SUSD2 TACSTD2 TAGLN TFRC TGOLN2 THSD4 TIMP1 TIMP3 TK2 TKFC TLN2 TMBIM6 TMED5 TMEM119 TMEM176B TMEM204 TMEM45B TMEM50A TNFAIP3 TNFRSF1A TNIP1 TNS1 TOR1AIP2 TRAF2 TSPAN33 TSPAN8 TTR TXNDC12 UBB UBE2M UGT1A1 UGT2B15 UGT2B17 UGT2B7 UGT3A1 VCAN VIL1 VPS4A VSNL1 VTN WLS WNT6 XYLB
